Paper: PMC8873204 (part 4 of 4)
Gene lists read by software from the paper's tables and supplementary files (Rummagene). Names were converted to human gene symbols, whatever the organism studied; row order is not kept.

Column: 41467_2022_28569_MOESM5_ESM.xlsx-3D_Organoids-Supplementary_Table_2_Genes_representing_different_groups_of_the_Venn_diagram_in_3D_organoids
Caption: hCEcto and hCEcto E6E7 cells were infected with C. trachomatis for 48 h in **2**  Supplementary Data 2
Genes (1020): MCM3, CDHR3, TNFRSF9, LOXL1, P3H3, CEP135, RLN2, ZP3, HNRNPH3, PPIL6, SDIM1, RAB33A, FCHO1, RNF26, STAG1, EID3, RCSD1, SHCBP1, HSD17B6, DCLRE1A, ZMAT1, C2CD4D, PTGER2, CKAP2L, KIF23, ZNF783, ZNF789, DLX4, SRPK3, TEX19, SLC25A19, DOCK11, AGMAT, RAD21, DZIP1, AMT, TCF19, TEAD4, UBE2S, DDX11, ASNS, IL15RA, TASOR, DYDC2, ROBO3, GRB14, HERC5, ACAA2, ARL9, H2AC11, ZNF37A, PTPDC1, RASL11B, UBR7, EFR3B, FANCA, SIX2, GMPS, UBE2T, MYO19, ANKRD18B, CDKL1, SLC7A5, SLC68A1, SLC15A3, RFC5, KHK, FAM167B, POGZ, NEURL1B, KIF4A, PARP2, CIDEB, GINS3, TRIL, SFRP1, LEAP2, GPAM, SGK3, HPF1, NUDT8, AURKB, UBE2C, LOX, SMC2, BLTP3A, RASSF1, EMILIN2, TPX2, BUB1, CDCA5, PHGDH, EXOSC8, QPCT, SMC3, SLC35G2, COL21A1, DMGDH, SOAT1, DLX6, ANP32E, PSRC1, DLGAP5, TMEM106C, FANCM, WDR62, COL4A2, SCML2, PIMREG, IFI44, CGAS, ANKRD9, SNCAIP, L3MBTL1, COL8A2, TEDC2, THBS2, SLC19A3, PKN1, NFE2L3, TMEM52, PARVB, SLF1, TMEM121, BCL11A, GTSE1, CKMT1A, ZBTB8B, HLTF, BATF, GRIN3B, RAC3, CAMTA1, PODXL, ALMS1, CDCA7L, ETV1, RPA1, CCDC74B, POGLUT3, LRRC61, CCDC42, CERS1, SMAD9, TACC1, RAD54L, SMPD4, DUT, MDC1, CEP57, FAM81A, EPCAM, PRIMPOL, ATAD2, SMAD6, RAD18, HPSE, DNMT1, SZT2, CENPO, CLSPN, TLX2, CDC45, MELK, RNFT2, RNF157, HELLS, H3-3B, S100PBP, AP2B1, CSPG5, KRTDAP, MCM9, LAMP3, RAB42, SASS6, RNASEH2B, ZNF257, ASPM, CEP55, KLHL23, CHRNA5, SLC10A4, BUB1B, MTFR2, SLC36A4, EPRS1, APPL1, RORC, MYBL1, HHEX, XPOT, ALG10, UCN, MTARC1, TRIM65, FAM76B, GUSB, RFWD3, PURB, PRC1, CENPA, A1BG, MANEAL, DNAJC9, POLE, CLCN6, SUV39H1, CIT, OAS3, FADS2, CKS2, IRAK3, RAD54B, DCLK1, CCDC28B, NUP62CL, H2AC17, TIA1, RRM1, RGS9BP, TACC3, RFC4, AGPAT5, CEP72, MGME1, BMP4, SMOC2, NFIB, EFCC1, FOXO6, IL22RA1, KIT, CPVL, REM2, SLF2, LYPD6, ZBTB16, CNTRL, BRCA1, H2AX, EXO1, TFCP2L1, TSC22D3, NOS1AP, NCAPG, DEK, ESPL1, BCOR, MXD3, LCTL, TUBGCP3, PNMA6A, TMEM255A, PPM1N, ARHGEF19, PCP2, RRM2, SLC7A7, LIN9, TCF15, SLC16A10, CDCA4, H2AC20, HES7, CCNB2, ZCWPW1, HAUS8, ECT2, GIPC2, SMIM45, DSN1, CRIP3, WDHD1, GEN1, PRELID2, SLC16A14, AUNIP, DONSON, ARL6IP6, SKA1, ELAPOR1, RAB3GAP2, SNX32, FAM161A, BUD13, MCUB, LMNB2, NSUN7, CALHM2, RBBP4, PDE8B, BARD1, HDAC5, CAND2, BRCA2, PYCR1, HJURP, P3H4, CENPH, HORMAD1, FANCG, FCHSD2, KRT7, TLE4, KYAT1, MIS18BP1, MMS22L, SCAPER, C1QTNF4, PSIP1, KIF2C, PM20D2, DTYMK, RBL1, NUF2, HESX1, SGO1, ATOH7, CCDC14, ITPRIPL1, USP1, PATE2, MCAM, CFAP92, NSD1, AURKA, MEST, RACGAP1, HCLS1, CPT1C, CPAP, PID1, SIMC1, DOK1, CKS1B, PDS5B, C2CD3, ARHGAP11B, MCM4, OTULIN, TICRR, DHRS13, RMI1, XRCC3, IRAK1, PELI2, PASK, STARD9, NRTN, MYB, C2CD4B, CDC25C, C21orf58, H2AZ2, HPDL, CCDC15, IQGAP3, MDK, KIFC1, U2SURP, CEP128, TRAIP, TREX1, PRDM5, H4C2, RAB34, DIAPH2, HP1BP3, H3C10, PDE2A, CILP2, RCOR2, MYEF2, GLB1L2, DYNC2I2, DNAH11, SSRP1, TCF7, NUP160, WEE1, CCR10, POC1A, CENPV, SYCE2, SLC43A3, EDN2, DHTKD1, TWIST2, EML5, CHAF1B, GNAZ, ZWILCH, FBXO43, POLA2, RSPH14, GLDC, EPB41L4A, MLLT6, NCAPG2, AP1S2, H2AZ1, LIG1, OPLAH, MEX3A, CDCA7, H3C7, DNALI1, MCM6, HCN3, NEK2, SLCO2A1, GPR62, USP18, H4C13, APC2, CBX2, TEDC1, FANCB, CHEK2, FANCE, DHX15, SP4, FIGNL1, PPP1R3E, TONSL, CFAP45, USP37, LOXL3, H4C4, TNNC2, GPC3, ISM1, UHRF1, HMGB1, NEIL3, CENPU, EME1, LIN54, CFAP119, PLEKHG4, MESP1, COCH, NXPE3, E2F7, KBTBD12, PLD6, SECTM1, SKA3, PHF19, LRRC20, PSAT1, PTCHD3, CCDC18, DEPDC1, AIFM2, HSD11B2, YBX2, KLHL7, NOXO1, GALNT14, STMN1, PTP4A3, FIRRM, FOXRED2, ERCC6L, LIN52, PRIM2, ANKFY1, ERVMER34-1, CDCA8, PPM1M, KAZALD1, C18orf54, FAHD2A, DNAJC15, GAS1, UCHL1, ABCA9, FAM111B, DCLRE1B, TAC3, CASP8, ATP6V1E2, TNS2, NRGN, PHF10, UGT8, MPP1, EFS, GNB4, KNL1, CDKN2A, STAG3, DEPDC1B, HAUS7, ZNF90, SUSD3, COL16A1, RASGRF1, NR2C2AP, WFDC2, ZNF541, MIOX, MAML1, CSRP2, ARMCX4, RPA3, PLK1, CEP131, MEIOB, HSF2BP, N4BP2L2, BCL2L12, SYNE2, SPC24, NCR3LG1, LEF1, RBBP7, ACACB, ZGRF1, SYBU, CDC25A, SHISAL2A, ORC6, CAMP, RAD51, FAM221A, GPX7, DIAPH3, ENO3, SIX4, SPAG5, SDR16C5, NCAPD2, CAMKK1, ROR2, PRSS53, DLX5, ANKRD28, SCML1, MLXIPL, CCDC8, H2BW2, TROAP, RNPC3, AGTPBP1, TIMELESS, CHEK1, PKMYT1, NEK3, PCOLCE2, MYBL2, CDT1, JPH2, CD14, POGLUT2, KREMEN1, EBF4, SLC29A1, TIMP4, FRMD5, DGKD, KDM4D, HIRIP3, MIS18A, RMI2, CUZD1, DNAH14, FKBP5, DENND1C, ZNF519, ATP2A1, NUDT1, RFC2, RDH5, SF1, ALDH1L2, PIF1, IGF2BP3, SAPCD1, MSH5, ATAD5, CCDC150, HAUS6, LRP2, CSGALNACT1, PAGE2, SGO2, CLGN, XKR9, ZNF22, POLA1, GPR19, TRA2B, USP13, PRG2, CASP8AP2, RUMY4, ARHGAP11A, DNAJC6, CPNE2, INPP5F, ZNF318, NRM, VRK1, NGEF, PTPRS, NT5M, DTNBP1, ACOXL, ATAD3A, NNMT, GNRH1, SPATA6L, TBC1D31, ZYG11A, PPP2R3B, SKP2, DPYSL2, IGFLR1, FKBP10, GDF1, EZH2, ANKHD1, RFXAP, SMC1B, MZT1, APOLD1, REC8, ZNF239, CEP152, DNA2, PRR11, SPDYA, HROB, TRIM50, PLXND1, LMCD1, IMMT, H3C11, PRPF38A, HAUS4, CTDSP2, PSMC3IP, MUTYH, GPAT2, OSBPL6, RANBP1, ORC1, LBR, LTB4R, ANLN, CENPI, SYNM, RIF1, PARD6A, GNG4, METTL4, CTDSPL2, ARHGEF39, KCNN4, MCM7, HES5, TMEM209, H3C4, MFGE8, RASA4, NPR3, PHOSPHO2-KLHL23, FANCI, LRRC75A, SERTAD4, DIXDC1, POLD1, KCNS1, HAUS5, NDC80, ADCY3, TMEM200B, MTR, FEN1, CALML4, PVRIG, CENPF, RYR1, DDX46, KREMEN2, LAMA1, DLGAP3, DIS3L, HES6, FAM184A, C17orf100, KNTC1, BAG2, RCC1, GLB1L, CHDH, PDE7A, ACOT4, ARSG, AMPH, NRP2, SMKR1, CLXN, DCAF16, DLL3, RHEBL1, SLC35D3, HBA2, RPL39L, CCNF, SULT1E1, TBC1D1, CMTM1, KIF14, HLF, PRRT4, FBXL16, FANCD2, SUV39H2, FANCC, MASTL, CEP250, PRTFDC1, RELL1, TEX30, FOXM1, ZDHHC23, TESMIN, NEMP1, ARHGAP19, TLR2, CDCA2, HS6ST2, BLVRB, CHTF18, DRD4, SLC7A1, SLC52A1, POLQ, LY75, HYLS1, BORA, CCNA2, SLC16A8, PIGW, GLI3, JADE2, MGA, SGCE, KIF20B, KIF5C, C9orf40, H3C15, SMC4, RNF212, TUBA1B, EXD1, CNTLN, PHC1, H3C13, PXK, ZNF711, NUP62, CCDC77, C1R, STC2, MAJIN, SPARC, MFAP3L, NINJ2, FBXO41, ELOVL3, EMP2, PEG10, SKA2, LRR1, E2F8, SAPCD2, PDK4, PABIR2, HECTD2, CEP295, LGSN, NUDT21, TCOF1, IL4I1, ODF2, GPSM2, RIPPLY3, FZD4, DENND4B, INCENP, LPIN2, RIMBP3, FLRT2, SLC35E3, SAP25, ERP44, ARL17A, FAM53C, LDHC, RNASEH2A, SLBP, ZFR2, TOX2, QSOX2, C1orf56, HOXA7, HOXB7, PFAS, GRIN2C, CCDC169, IKZF3, C5, SLC22A4, HSPBAP1, DLG5, ANG, FUS, PKN3, APOC1, MOCOS, TAF4B, DNMT3B, DDX25, DCK, KLRG2, P2RX7, CCSAP, KANK2, SVEP1, MKI67, LONRF3, JADE1, CENPK, SLC43A1, CHAF1A, RUMY1, TMPO, CHST3, RPA2, TRABD2A, PCK2, MTHFD2, CTHRC1, NGFR, CENPN, SNRNP48, PAN2, SLFN11, METTL15, STIL, C8orf88, C17orf107, PODXL2, CBX5, KPNA2, CCN5, UTP20, CDC25B, NCAPH2, KCNIP3, ANXA2R, PRKDC, PROCA1, RTN4RL1, PDE10A, FADS1, GPC2, HSPA2, TRIM59, RBP7, F12, TK1, NASP, KNSTRN, DHDH, DDIAS, ARHGAP33, CENPL, XK, CKAP5, NUP107, NPM2, THBD, STEAP1, KIF22, TRIP13, ESCO2, BMF, EXOSC9, ORAI1, KIF24, CELSR3, BRD8, CABLES1, RCCD1, H3C8, CCP110, PTMA, ACVR2B, C1orf226, SMIM10, PLCB2, CGREF1, H3C2, SUGP1, TRIM7, UNG, IGFBP4, RBM15, MTHFD1, MICB, RASGRP2, SYCP2, PLK4, ABCA3, MCM8, TDRD9, CABLES2, STAMBPL1, CREB3L4, SAP30, H2AC16, INTS7, ARAP3, NCAPD3, ZBED3, PROCR, DACT2, CDC20, TIPIN, PCM1, TMSB15A, SLC25A27, MCM5, NANOG, MPHOSPH9, DBF4B, FZD2, SCN4B, SLC6A16, BUB3, SALL4, MCM10, RAB39B, SLC25A40, DNAH2, PAGE2B, ZFP64, ZNF532, SLC16A6, NUP155, SLC46A1, SOD3, DRC11, HASPIN, EIF5, SLFN13, PTTG2, MSH6, NUP210, GGH, SORD, POLD3, RECQL4, EXPH5, WLS, HACD3, PER3, RNF112, MTBP, ASB2, CENPE, EVA1C, BIRC5, HNRNPU, SANBR, HAPLN3, SMC1A, TNFSF11, PDGFRL, XRCC2, EEF2K, CDKN1B, H1-3, CENPQ, H4C1, CA9, PBX3, DBF4, ATXN2, MLF1, C5orf34, G2E3, SCLT1, RINL, BRIP1, H4C3, GINS4, NUSAP1, OSBPL1A, HR, FAM111A, SPDL1, CD70, SCLY, FZD5, DDX39A, APOBEC3B, TMEM97, FBXO17, CCHCR1, TOPBP1, PTTG1, RNGTT, KLHL35

Column: 41467_2022_28569_MOESM5_ESM.xlsx-3D_Organoids-Unnamed_1
Caption: hCEcto and hCEcto E6E7 cells were infected with C. trachomatis for 48 h in **2**  Supplementary Data 2
Genes (403): AGK, ALDH5A1, ZBTB7C, LRRD1, C4orf33, HOXA13, SLC18A1, MGST2, COQ8A, TIMM8A, TMEM37, OSGEPL1, IER5L, SMARCD3, SUB1, QTRT1, FDXR, GSTA4, TMEM266, ATF7, MAN1C1, PIERCE2, PHYHD1, CACNA1C, SUSD4, ACADM, ZNF850, KHDC1, NMI, NDUFAF6, CCDC171, ABHD12, HCFC1R1, PIH1D2, SPINK2, RCBTB2, MEGF10, TP53, SPEF2, MME, PDPN, STAR, GLT8D2, KBTBD3, BDH2, BRMS1L, FBXO4, S1PR5, UQCR10, RETREG1, RTL8B, SLC7A8, PDCD4, CYB5R5, ERI2, UQCC5, IMPA2, EPHX1, GATM, PDE3B, PIN4, SPRY1, STON1-GTF2A1L, GCSAM, SMARCA2, MTARC2, SELENBP1, HLA-DMA, NELL1, MLLT3, SACK1D, EPB42, RERG, RIC3, FBXO16, CXCR2, ANK3, ZNF658, GMFG, RRAGD, GPRASP3, PBX1, FAXDC2, CCT6B, MPP2, NUCB2, RIDA, NIPSNAP3A, THYN1, UCN2, ACTL10, SIRT5, C12orf60, ADD3, WNT3A, TRO, YY2, FKBP7, PRAME, SESN1, CIBAR1, SMIM8, SMO, KCNE3, NUDT7, IFT38, LIPT2, FABP12, HSDL2, TMEM144, PPP1R3C, ANOS1, MAP7D2, TCF4, HADH, SPACA9, TCEAL1, DPH5, TRANK1, OAS2, GPX8, IRAK1BP1, VSNL1, GIN1, HILPDA, PAQR3, BBOF1, EVPLL, C14orf132, CEP162, EXTL2, TGFB3, MTERF2, RECK, STX19, CLU, YPEL4, KLHL13, HEXIM2, CA11, ALDH2, DNAJC19, CLDN8, MAB21L3, C6orf52, FAM43A, SLC1A3, RGS9, C5orf63, HMGN3, DNASE1L3, HINT2, RFESD, FTCDNL1, IFT22, TSHB, IGFBP2, FAM13A, CLYBL, GNG8, RHOU, PIERCE1, FABP5, SNRNP25, SALL2, GAMT, UCP2, IL20RA, PMP22, MAPDA, ABHD6, SLC6A17, UQCRB, CC2D2A, MROH8, LYRM9, ABCC6, ACP7, MROH2A, PRSS36, GSTA3, SAP30L, OR5L2, TMIGD2, FAM47E, RNASE13, C9orf152, CAGE1, NQO1, ZNF367, TPRKB, SCPEP1, NAP1L5, SDHAF3, ALDH7A1, STOX1, GREB1, NTF4, OLFML2A, KRT1, HIBCH, MRPL1, MYO1F, CLCN4, ALAD, MMAA, OR5T3, CEP15, OSCP1, POU2AF1, C11orf71, FAM50B, LYPLAL1, TMT1A, SLC9A9, GALM, NUDT6, TCTN1, GXYLT2, RGL1, C10orf143, P2RY1, DNAI7, HMGN5, LSM3, RBP1, COQ3, KLRC3, AOPEP, COX15, COMMD6, ZNF362, KLLN, MAP2K6, CAVIN2, TMEM14A, CHRNA6, TSACC, BTBD16, CFAP68, VAV3, PIR, PSMG2, ANKRD2, PLSCR4, CEL, MSRB1, SETD9, CFAP70, EFHB, DEPTOR, CILK1, TATDN3, FAM177B, DBT, NIPSNAP3B, THRA, STK31, CHCHD10, LIPM, CCDC180, TCEAL8, LIAT1, CYB5B, DYNC2H1, RIBC1, CHADL, RBM11, HCFC2, SMCO4, SAMD13, CYP39A1, ETFRF1, RGS14, FCER1G, ZNF32, EFCAB7, OMA1, CKB, TMEM237, ADH5, AKAP7, EFCAB11, PXMP4, GMNN, STON1, TXNDC15, ZHX1, PDK2, ALDH3A2, SLC44A3, GPNMB, NRG4, CERS3, IDH1, PRADC1, LRRIQ3, C1orf53, TMA7, ARRDC3, MRAP2, ZNF425, SLFN12, CISD1, RRAGB, CBR1, DRC8, WNT6, ATP23, SAP18, YEATS4, SNRPE, ASB9, FOXD2, SERPINF1, ZNF552, BMP7, EPGN, C2orf76, FBXO15, ADAD2, NDUFB5, BCKDHB, PECR, FBP1, TP53AIP1, GPD1L, CCDC3, TRAPPC6A, ATF7IP2, CRYZ, LYRM2, LZTFL1, PLCE1, NREP, UBXN8, VAV2, DHFR2, TSGA10, LEFTY1, CRIPT, SPMIP6, MYO15B, RAB40AL, TRIM6, FGFR2, HOGA1, MXRA5, AMTN, TMEM116, NOL6, CYP4X1, ZRSR2, ISYNA1, CAPS2, KLRC4, ATXN10, RIPOR2, NKX2-3, ADAM11, ACSS1, GPR155, CHPT1, ADAM30, ATPSCKMT, SETMAR, SMIM10L1, VCF2, INTS4, MAOB, TNS1, POU2AF3, HENMT1, HNMT, GON7, TAF9B, SLC25A12, COA5, HSD17B11, SLC43A2, TF, SDHD, DZIP3, MCEE, DGLUCY, ZCCHC18, NTN1, CYP2U1, ADH1C, SFTA2, DEPDC7, COL7A1, CCDC34, KCNJ2, EAF2, GGACT, EPN3, LPAR6, NDUFC2, SOX2, EPHX2, PRMT6, LXN

Column: 41467_2022_28569_MOESM5_ESM.xlsx-3D_Organoids-Unnamed_2
Caption: hCEcto and hCEcto E6E7 cells were infected with C. trachomatis for 48 h in **2**  Supplementary Data 2
Genes (572): S100A3, CLIC3, PCSK1N, FANK1, NCKAP5, ABAT, FLG, HSPB8, SNRPN, GBP3, TUBA3D, SLIT3, IGFBP6, NDST2, CYSRT1, LURAP1L, HDGFL2, LGALS7, SYT7, ZNF404, KRT23, FKBP1B, SPATA18, SLC12A6, PRSS57, GABRP, SHISAL2B, CST3, PLBD1, CLIC6, ZNF880, S100A4, PIGR, MINDY1, FAM107A, GJB1, MAL, TMED7-TICAM2, ACP5, ADGRF1, SMIM5, VMO1, SLC17A5, APH1B, SAMD5, KRTAP3-3, SLC16A13, ATP10B, KRT4, CALML3, LCE1E, ANKRD35, B4GALT4, PCDHB5, COXFA4L2, KRT75, APOBEC3F, CAB39L, PPP1R1C, KLK11, ZNF784, PTPRN2, AZIN2, NTN4, RHBDD2, LRATD1, DNAJA4, COL18A1, PTPRZ1, CNGA1, BHLHE41, RASIP1, PLSCR3, SCGB1A1, SUMF1, PRAC2, COMT, PNLIPRP3, TNFSF9, MAGEA6, CYYR1, SORBS2, BNIPL, PLCD3, TMEM91, CUX1, TPRG1L, FMO2, ABCC5, HOXA10, SLC49A3, ZSCAN18, CSH1, PCDHB14, SAA4, NPHS2, TM7SF2, CTRB2, GATD3, SYTL1, CAPN12, HYAL4, PLEKHH2, ZNF135, SLC35F3, CARD6, SC5D, SLAMF7, LMO2, EPHA4, PDZK1IP1, NEXN, MRGPRG, TMEM79, PLPP3, FAM194C, TRIM10, THRB, PRAF2, CYP27A1, ALDH3B2, ZNF713, ADA, C19orf81, KRT6C, XG, GRHL3, SRPX2, CEACAM7, KRT13, NUTM2A, OR7G1, VSIG10L, EDIL3, TMPRSS2, CFAP74, TTYH1, HDAC11, ADGRL1, LYNX1, TUBB3, MSMB, TP53INP1, SPATA19, FABP6, TNFRSF10D, ANXA9, TNFRSF10C, CCDC80, TRIM31, TMPRSS11D, MMP24OS, DUOXA2, LMTK3, DESI1, SPINK4, RHOV, HEXIM1, CEACAM6, FCGBP, HSD17B1, C3, PRKACB, ZYX, GSTA2, CD79A, MRC2, TGIF1, TFF1, FAIM2, TJP3, ANKRD29, TMEM95, FTMT, IGFBP3, MXRA7, SH3GL3, PRKCD, MECOM, KRABD1, CYP2B6, KRTAP2-4, FAM174B, ANKRD42, TBC1D21, SLC37A1, CAPNS2, PIGB, LSP1, TMC4, CIMAP1D, VPS37D, BANK1, ARMCX6, MSI2, CHST2, MGAT3, BTG2, SLC2A10, TNFRSF14, FAP, PLEKHB2, PDZRN3, TAS1R3, FAM131B, TCN1, OLFM4, TP53TG3, ST6GALNAC2, EFNB3, SHISA7, GNAO1, SERPINB7, TPP1, SSH3, MUC16, STXBP6, PFKL, CALM3, HHAT, CCN6, NANOS3, OAZ3, S100A5, ZNF846, AGAP3, VWCE, FGF1, BMERB1, SATB1, EHD3, GLIPR1, ZNF91, PSD4, EPDR1, EEF1A2, ADGRL2, SIRAL2, CYP17A1, RSPH1, C18orf32, CPPED1, PINK1, GSDMC, RGS2, SPTSSB, HID1, RPL27A, ZNF365, GGN, COL27A1, TMPRSS4, PPIC, C1orf116, C5orf46, MFSD1, HERC3, SUGCT, PRR15L, MAN2B1, CHRM3, KANK3, TAX1BP3, ST6GALNAC1, UPK3B, TMEM134, NEFL, PRRG2, KRT8, INSL3, SPRR3, GRAMD1B, SPR, CCND1, ENTPD3, C6orf132, TP53TG3D, APBA1, TREM2, H2AC6, AKR1B1, STAT4, ADM, SLC16A4, EPHB6, CYP2S1, SYNPO, LY9, CDYL2, NCCRP1, ERN2, CEACAM3, SIDT1, TRNP1, SPESP1, GSTK1, LY96, SAA2, SH2D1B, SP110, CEACAM5, PYDC1, OR2M7, CCND2, TP53I3, MATN2, TBXA2R, BPNT1, IYD, GKN1, ARRDC4, VSIG2, APOL2, ATG4A, SLC35D2, DNAJC30, ULBP2, PRXL2A, ESPN, CRNN, TRIM2, WASHC2C, PLCB1, NEFH, TSPAN31, NADSYN1, GJB5, TSPAN7, VWA7, BRINP1, CCDC24, CCR2, RBP2, DUOX1, IDS, ABCA1, BBLN, MYRF, SLC4A1, ACSM5, ASIC4, C1orf54, CNFN, CAT, RGCC, SLITRK6, PRDM13, OR7E24, SAMD9L, LCN2, TRIM13, ENTPD7, UPK1B, CASTOR1, ZDHHC24, CHMP3, CST6, MAP9, FXYD3, KCNH3, SNURF, SYNGR2, ACADSB, OR51L1, STRA6, ICAM4, HACD1, ALOX15B, SDHC, SMIM1, ZMAT3, VILL, WDR97, PRSS23, MGP, CDK3, NYX, PRKCB, KITLG, SCML4, ZNF561, MOG, IFI27L2, ST8SIA1, TSPAN1, IVL, INPP5D, S1PR3, FBXL6, EPS8L3, SNPH, VSTM2L, LPCAT4, SESN3, FLRT3, SH3BGRL3, HSD17B2, SAMD9, ZNF157, EYS, SPDEF, LDHD, ZC4H2, PSAPL1, RPS14, SLC44A4, APOL1, GLTP, SULF1, SEMA3C, MOCS1, MMRN2, CLTB, PODNL1, FCRLB, ITGA9, VAMP3, GYS1, RPH3AL, BCAM, PADI1, PPP2R5C, MUC20, PLK2, S100A9, TNIK, RAB37, ARL14, CDK6, VGLL1, LARGE1, MAP1LC3A, PLCG2, MMP17, SACK1A, SERHL2, PSCA, PDE9A, SLC1A1, ZNF563, KLK8, ADIRF, DUOX2, CHRM2, CDH13, GDPD2, ASB13, PERM1, TNFRSF21, ZFP57, RAB4B, IGFL2, SLC33A2, PHLDA3, ARHGEF10L, LETM1, TSPYL5, APOL4, CCDC157, PLAC8, HPGD, POLR2H, GLRX, AMN, CCDC69, APOE, MYL5, GJA1, MECP2, KCNK6, CRYM, APOBEC3G, BCAT1, KCNQ1, SLC14A1, NBEA, WDR45, CEBPZOS, B3GNT8, HES2, DEFB1, HIGD1A, KRT33A, CYP2J2, MAB21L4, POLR2J2, ZNF816, CHCHD7, NDRG2, APOBEC3C, TMPRSS11E, COL6A1, SAA1, GCNT3, MUC21, SELENOM, GM2A, ANKRD24, IQSEC3, TP53INP2, CRLF1, TEKT4, TENT5C, IL33, DDA1, SDK2, RABAC1, LDAF1, RBM10, VSIR, RHOD, CXCL17, ACYP2, ZSCAN2, COX6B2, PLPP1, TIGAR, SORCS2, TMEM45A, PRICKLE1, WNT5A, PRRT1, RAVER1, CYP4F3, ANXA10, FBXL7, H2AC19, MAGED2, VGLL3, PKIG, CCNL2, KLK10, TFPI, DPP6, TMEM229B, ITGB7, PDLIM1, SERPINE2, TOR2A, MARCKSL1, SLC39A11, OSTM1, SLC25A20, PTAFR, DIPK1A, SULF2, CST5, FHL2, BEST3, KLHDC8B, TTC39A, ZNF610, TAF7, PIK3IP1, EDA2R, PPDPF, SYTL2, LYPD3, ADA2, MUCL1, SP140, PCDHB11, FZD10, TBC1D8B, FAM25A, GPR137B, SPOCK2, CELF2, SLC27A1, NDRG4, CXXC5, PRKAG3

Column: 41467_2022_28569_MOESM5_ESM.xlsx-3D_Organoids-Unnamed_3
Caption: hCEcto and hCEcto E6E7 cells were infected with C. trachomatis for 48 h in **2**  Supplementary Data 2
Genes (858): ASTN2, CCDC9B, NR3C1, RASA2, CLCF1, MCL1, SPSB1, ENC1, HOXB9, DPP9, CTSC, ARHGAP21, MTSS1, ABTB2, AMBP, CRYBG2, PTPRH, MBD1, EPHA2, SACK1G, SLC25A51, DLC1, SH3TC1, LDLR, ZBTB43, UBALD2, NR4A3, FILIP1L, TEAD1, TRIM11, CARD10, GRAMD2B, KHNYN, GAS6, SUN2, STX2, FBXO11, LCOR, MYO5A, NFKBIE, IFNL2, TIMP2, SLC38A2, WNT7B, CXCL5, TMEM88, ATXN1, CYB5R2, DRC10, GK, FUT3, GALNT6, ZSWIM6, OXSR1, ISG20, MFSD2A, ADAM19, KIF13B, DDIT3, SH3RF1, DOCK5, KRT80, SMG1, AREG, NECTIN2, MSN, EBI3, RGS20, CCBE1, TNFRSF6B, KRTAP2-3, KIAA0040, SBNO2, IL23A, PTPN21, KRT16, PDLIM2, CELF1, DSE, TICAM1, IL20, UAP1, RASA1, TOP1, TNIP1, DLGAP4, PER1, PLD5, SDCBP2, RAPGEF2, SRRM2, PPP1R3B, MYCL, CECR2, EREG, RUBCN, NAMPT, ZNF589, CHST6, TBC1D10B, RAB32, MACC1, ZNF697, LMNA, MBOAT2, TNFRSF12A, CSF2, AKIRIN2, KIF3C, CANT1, RIMS3, MYOZ3, TRAF1, CDCP1, SLC51B, CYP27B1, LPIN1, SLC2A3, ATP13A2, RIPOR1, LEMD1, CDKN2B, CAB39, ZEB1, MFAP2, MPRIP, F11R, ARHGAP23, BMP2, TOR4A, CDH1, FOXD1, FERMT1, RHBDF2, IER3, PIGA, SLC26A9, TBATA, PHC2, ASAP2, PHLDA2, DENND2C, TMEM178B, SLITRK4, TMEM154, MALT1, TMEM45B, CLDN4, KMT2C, CYTH1, CCR6, PHF20L1, HIVEP2, PTPN14, THEMIS2, B3GNT3, NPAS2, SON, SPEN, IL4R, NTSR1, EMP3, ADAMTS1, GK3, ABCA12, PHLDA1, PLEKHM2, DOCK9, RNF39, MACF1, ANTXR2, CXCL3, PLEKHG3, DENND3, GRK5, FOS, JPH4, EHBP1L1, SACS, TMC6, LOXL2, PRSS1, TGFBR2, CNST, ATAD3B, UBE2H, VEGFA, FGFRL1, TNNT1, SPRY2, GPSM1, PKN2, CAP1, RASD1, ISG15, ASB1, PITPNC1, ITGA6, NRCAM, PUS1, LCK, AJAP1, EGR4, CIART, ARID3B, DDX10, TM6SF1, PKP1, JUN, WWTR1, DYRK1A, PLEKHA7, ELL, METTL21A, HIPK2, DLGAP2, HES4, EDA, RMND5A, IPMK, SLC20A2, LBH, MAP2K1, PPTC7, IL32, PTGS2, ZC3H12A, FMNL2, SLC20A1, SLC5A1, RPS6KA2, ECM1, ACTN1, LAMB3, FAM222A, BLACAT1, DSC2, AADACL4, NUP58, C11orf91, GGA3, ANXA3, SGMS2, SBSN, CBLC, C2CD4A, PGM2L1, FOXL1, CCNG2, WWC1, JMJD6, SACK1B, MYO1B, IFI6, GJB3, SLC75A1, GRB7, CLIC4, PLEK2, TM4SF19, TMEM255B, PGLYRP2, CITED4, HMGA2, ZMYM2, UGCG, SCEL, STK40, CSF3, NFKBIA, CD86, CXCL11, IL1A, LUZP1, RNF43, GATA6, LRRFIP2, PPP1R15A, NABP1, CALB2, AMPD3, PKP2, TNFAIP3, NBPF15, HLA-A, LZTS3, NAV1, SERPINB9, GLS, DMTF1, IFIH1, PARD6B, TMEM44, EFNB1, GADD45A, GOLGA7B, KRT17, SLC9A1, ATXN2L, SLC39A13, TIMP1, PLA2G4D, AKAP13, IGF2BP2, NT5C2, HDAC9, SPOCD1, HCAR3, BCL2A1, TPM4, SPRR2F, BCL9L, ANKRD30BL, PCDH1, RBM43, EGR3, NFATC2IP, KIFC3, ZFP36L2, HS3ST2, PIK3CD, C11orf96, THBS1, ITGA1, GDF15, TRAF4, TCIM, NPLOC4, SPAG9, NFKB2, NR1D1, DOCK4, LY6K, KCNMA1, TNNT2, DUSP10, EPHB3, HERC4, NKX6-3, RND1, MAFG, SLC5A3, DUSP5, PRMT2IP, IFNB1, MYO9B, ARHGAP27, RDH13, CXCR4, HECTD4, GABBR1, PRSS22, MUC4, C1orf74, PRB2, KLK6, RASA3, CIDEA, NECTIN3, PDLIM7, ZNF385C, CCDC71L, CLCN5, CTNS, DTX2, TBC1D3B, TRIB1, SAMD4A, SDC4, MYO1D, SMTN, ATG2A, TRIP10, APOBEC3A, TUBB2A, TMEM51, CDK12, PRDM1, NEDD9, JUNB, POTEB3, ARHGEF40, FRYL, SAT1, IL6ST, STC1, ZFP36, ERN1, RNF145, KLF7, ARRDC2, LRAT, FST, RNASE7, DOCK6, IRF1, MZT2A, ANKLE2, EIF5A2, MT1A, GLIS2, ELFN2, DGKH, LRRC8A, CHST1, MAFK, TMEM158, MAP4K4, BRD4, ZXDB, IL33R, BTBD7, PTPRE, LCE3E, PCED1B, TFAP2A, OGA, LAMA3, VEGFC, ARHGAP25, IRF7, BAMBI, TBCD, NPIPA1, MT1X, HDAC7, AMOTL2, ENKUR, HERPUD2, CMPK2, TNF, STX1A, DSC3, PLK3, SKIL, CWH43, HELZ2, PPP2R5B, PPARD, PROSER2, KIAA1671, IL6, ZBED2, CEP170B, FBLIM1, ABCC3, ULBP1, FOXN2, PTGER4, GPR153, MMP14, ADCY7, NAA35, PHACTR2, QSOX1, CEP170, RELB, PTPN1, CAPRIN2, CFB, SOCS1, LRRC4, SUN1, LIPG, NKD2, PRDM2, CCDC88C, NBEAL2, ZNF407, MYO5B, BCR, ARHGAP30, PLEKHN1, RGPD5, SOCS3, RFFL, AHNAK, CCL5, AMOTL1, IL1B, MYO6, KRT79, JMJD1C, LRRC8C, BBC3, SMG5, GNMT, PTPN12, HSPG2, IL1R2, PRDM8, TGFA, HAS2, CEBPB, GPD2, AGPAT4, KLHL5, KRT72, ARC, ERCC1, NAV3, C6orf141, HBEGF, GAPVD1, MED15, NECTIN4, PAG1, MB21D2, IL11, ITGB4, MT1H, CLASP1, SPIN4, LCE3B, NBPF10, PPP1R18, PRSS8, TNFRSF25, IFNL3, APBB2, SEMA7A, MAML2, BMAL2, LMTK2, HSD11B1, PPM1B, VPS37B, RASAL2, ZSWIM4, AXIN1, CNOT12, PPP6R1, TBX19, TEP1, MX2, OSBPL3, OVOL1, AGO2, AMZ1, MST1R, LATS2, MYH9, SHB, TRIM58, SLC25A37, ARHGAP29, IL13RA2, TSPAN5, BCAR3, BDH1, IGSF9B, TRAPPC3L, RPS6KA1, ZBED6, TMEM92, PLAGL2, RNF217, MMP19, SNRK, B3GNT6, AOX1, RSAD2, PLXNA1, NBPF1, SELPLG, PPRC1, PXN, ABL2, FOSL1, ATP2B4, FOSB, ERBB3, ARL5B, LAMC2, PHACTR3, ARNT2, NRG1, PYGM, CALB1, ARHGEF2, SH2D3A, ARAP2, CAMK2N1, PLEKHO2, ZC3H11A, RALGPS2, SPINK1, C19orf73, TOMM34, DSCAM, MAP7D1, IFNL1, EDN1, GPR157, KANTR, LCAT, GADD45B, IL6R, LUC7L, MXD1, OSBP2, MTHFD2L, FOXC1, SPHK1, KCNG1, RBMS1, ZNF281, KDM6B, SFTPB, EGR1, CLMN, SUSD6, CCL20, HIP1R, NT5E, USP43, PGM5, IGFN1, ITGA3, CLDN1, FZD8, IGF2, RAB11FIP1, TLK2, USP53, SEC14L1, CSRNP1, IRAK2, SLC2A6, THSD4, AFF1, ACTL8, TRIM63, PLEC, MYLK, KRTAP4-8, KLF2, EHBP1, AEN, GRXCR2, SERPINE1, SLC16A3, GTPBP2, IGSF9, SOWAHB, TAGLN3, RNF19B, AP1S3, IFI27, FUT6, RASGEF1B, MNT, SNX9, ITGA2, TPPP, AKAP12, BACH1, PDZD2, FLCN, MFNG, CDV3, SLMAP, KLF6, AFDN, IL1RN, ZDHHC21, CCNL1, TMOD3, MYADM, KMT2B, QKI, LCE3D, PRRC2B, ARPC4-TTLL3, C3orf52, NPC1, KCNJ9, ARHGEF35, MICAL1, TLE1, NEFM, CD274, MON1B, SPIRE1, DCBLD2, ITPKC, CFLAR, ETS1, CYP1A1, NEURL3, DDRGK1, NPHS1, FA2H, MNMIP1, TMPRSS11F, CDR2, ZFYVE9, USB1, CHD2, ST3GAL1, MIDN, NYNRIN, LRRC8E, PIEZO1, B3GNT5, FNIP1, RNF213, C14orf180, MLXIP, SRGAP2B, MAP3K9, CORO7, GPATCH2L, USP32, ARHGAP32, ANXA11, KPRP, ERRFI1, DUSP6, HS3ST1, LSMEM1, ELK3, ST3GAL6, RTN4R, BHLHE40, BCL2L1, LCP1, SSH1, DAPP1, MAST4, KIF13A, TFEB, HAS3, PLEKHM1, NOCT, BMP2K, TCL1B, ATP13A3, SLC12A7, CA2, CYP24A1, MAFF, SH3KBP1, KCTD12, RELT, TGFB1I1, ITPRIP, ZNF212, TGFB2, FAM131A, CD55, TAB2, MSANTD3, SLC15A1, DVL1, TNFRSF10A, RTKN, R3HDM4, SEMA4B, HOOK3, ADGRA3, IER2, RHPN2, FCHO2, TJP2, NFAT5, EFEMP2, RRBP1, MTMR11, GRB10, USP36, IRF6, TM4SF1, KLHL21, SLC2A14, KRTAP3-2, SIK1, SERPINB1, FSTL3, DEFB103B, ARID3A, COXFA4L3, DUSP4, ABLIM3, CEMIP2, BTN2A1, BMP6, SNX29, EMP1, TSC22D2, CLDN3, ITGB1, FYN, GAB2, CDC42EP2, MT1B, DUSP2, IL17C, PPP2R2D, SHROOM4, KPNA7, SEC24A, MMP10, TJP1, MICAL2, CXCL1, CSNK1D, RAPGEF3, CYTH4, CAMSAP2, CPA6, OCLN, RBCK1, ZBTB46, MOSMO, ARHGEF28, RASEF, PTX3, JUND, MFSD12, ZNF710, EHD1, ATP12A, ASRGL1, MAP3K10, OASL, CFAP65, BSPRY, ATOSB, SULT2B1, STARD13, TRIO, MAPKBP1, RUNX1, NCF2, C1QTNF5, ZNF248, ITGA5, FNDC4, CCN2, CNTNAP3, CTSV, KDM7A, SPRY4, ZNF217, DCUN1D3, CXCL10, TMCC3, C9orf72, KALRN, VASP, HLA-B, PLAU, ZXDC, PSEN1, KLHL17, TPM3, HIVEP1

Column: 41467_2022_28569_MOESM5_ESM.xlsx-3D_Organoids-Unnamed_4
Caption: hCEcto and hCEcto E6E7 cells were infected with C. trachomatis for 48 h in **2**  Supplementary Data 2
Genes (158): ATF3, GPR179, GPR161, FJX1, SPRR2E, IFIT2, G0S2, CSGALNACT2, UPP1, IL37, VIM, DOT1L, SH2B3, RIMKLB, CTH, PRELID3A, PI3, FERMT2, RPL37A, LAMA5, NOD2, FRAS1, MET, PCID2, SEL1L3, ADM2, RPA4, SPRR2A, ACKR5, CXCL2, SPRR2D, CD83, KLK1, GAS2L3, KMT2A, BIRC3, TRIM47, EPOR, RTKN2, PVR, PIM1, SOX13, FGFR1, GEM, YOD1, PDS5A, NFIC, SOCS2, STEAP1B, SLC7A11, E2F1, PLCXD1, CLDN5, TSPAN4, TIPE1, SARDH, EGR2, ADRB2, PLAT, GPR68, AFAP1L1, NSD2, ICAM5, IL17RD, PAQR4, MEI1, TIAM2, TRIB3, DUSP1, RFLNB, IRS2, CFAP20DC, LRRC2, CHAC1, PSMD10, SRGAP2, OSMR, GUCA1B, CPNE7, NPIPB5, NIPAL4, INSIG1, SMCO2, NIBAN1, YPEL1, MAMLD1, PMAIP1, ANKRD36, CDH16, PCNX4, IL36G, CDK2, MELTF, ITPKA, ANKRD33B, PLAUR, PLEKHG2, RRAD, SLCO4A1, ZNF598, HMBOX1, ITPR2, SH2D5, PCSK9, MAP2, MTHFD1L, OXTR, PLEKHO1, COL12A1, SLC7A2, LARP6, KLF11, ADAM8, GPRIN1, CDKN1C, ATG16L2, SEMA3B, CREB5, NR4A2, MMD, ZNF165, ANKRD36B, CSNK1E, VGF, CBS, NAV2, KLF17, NRIP3, SLC25A25, VPS18, ATP2C2, NUAK2, MAP3K20, MT1E, ITPR3, RAPH1, PBX4, SMOC1, CLMP, IFIT1, WDR76, ICAM1, TMC5, AXL, PAQR5, JOSD1, BAIAP2L2, GJC2, LRFN4, SLC39A14, IFITM1, GJC1, ARG2, TMTC1, PLD1, APOL6, PTPRC, ENO2

Column: 41467_2022_28569_MOESM5_ESM.xlsx-3D_Organoids-Unnamed_5
Caption: hCEcto and hCEcto E6E7 cells were infected with C. trachomatis for 48 h in **2**  Supplementary Data 2
Genes (98): DTL, PCSK1, CDKN2C, AADAT, MAD2L1, H2AC13, CENPP, SHMT1, CBR3, CRIP1, CALHM6, GINS2, PBK, APCDD1, GINS1, SOHLH2, C4orf46, MND1, CCDC57, POLE2, PARPBP, HMGN2, RAB26, SPC25, RAD51AP1, MCMDC2, TYMS, HMMR, CHP2, H1-1, ACKR3, CDC7, RDM1, CKAP2, ZWINT, TCEA3, BCL2L10, PINLYP, VASH1, FBLN1, BLM, KIF18A, NMU, ATP6V1G2, CDCA3, GLS2, RAMP1, NPNT, KIF11, LHX6, E2F2, CENPM, RPP30, ITGB3BP, MSH2, ZNF695, KATNAL2, HMGB2, RADX, CTSF, CKLF, RAD51C, HAUS1, LYPD5, ASF1B, H1-5, CD302, DHFR, LRRCC1, RIBC2, RFC3, OIP5, TRMT5, CDK1, MCM2, FANCL, KIF20A, CCNB1, BRME1, DSCC1, CCL28, ASCL2, CENPW, MNS1, PRIM1, PCLAF, INA, KIF15, PCNA, LMNB1, TTK, CCNE2, SLC2A5, TXNDC16, CDKN3, SCARA3, FBXO5, TOP2A

Column: 41467_2022_28569_MOESM5_ESM.xlsx-3D_Organoids-Unnamed_6
Caption: hCEcto and hCEcto E6E7 cells were infected with C. trachomatis for 48 h in **2**  Supplementary Data 2
Genes (202): TRIM22, PPP1R16B, PCP4L1, BAALC, CNR1, NNAT, RDH12, ITM2A, ALDH3A1, ZSCAN31, FMO4, MAGEH1, PLIN4, RILP, MROH2A, CFHR3, RAB15, RMDN2, BLNK, SYNGR1, PALM, CARD16, TSPAN10, ADGRV1, ALOX5, BCAS1, WNT4, CLCA4, ACE2, SLC40A1, GALNT9, PHYHIP, LRG1, FBXL13, HCST, BBOX1, SLC39A2, GIMAP2, ITIH2, KLK13, FAM3D, TM7SF3, C5orf58, MAFA, CFH, CTSO, TLR3, ADPRHL1, RTP4, HLA-DQB1, BTN3A1, DAPL1, RARB, AGR2, C20orf204, HS3ST6, ZFP36L1, TFF3, RPL23, NPL, USH1G, PTPRQ, LIPN, DNAH10, TNFSF10, GBP6, ERICH5, VTCN1, FYB1, GPR160, GSTM2, CLCA2, QTMAN, MARCHF8, SDSL, COL5A2, LZTS1, KLRF1, SYNPO2, EFCAB10, DPEP3, MYOM2, NAP1L2, GPRC5D, CASP1, ACSM1, PLAAT4, MPPED2, BTN3A2, FGGY, PRAC1, RAB7B, AKR1B10, AKR1C4, ATP1A3, PPP2R2B, CYP26A1, CD36, UGT1A6, ART4, LUM, PTPN20, PLA2G1B, LILRA6, CXCL6, DYNLRB2, OR51F1, HSD17B13, SERPINB4, MMP7, AKR1B15, FAM3B, CYFIP2, ABITRAM, ENPP5, UPK1A, LFNG, PLA2G4A, SVOPL, EVX1, FUT7, CROT, LOC100652777, EGFL6, GPR15LG, SNCG, SERPINB13, SPINK8, SOSTDC1, PLIN2, FRY, GSTA5, KRT15, SH3BGRL, SELENOP, GASK1B, PROS1, GPER1, SSTR3, UGT1A8, SNX31, GSTM1, CXCL14, KRTAP1-3, PTH2, SERPINB3, HMGCS2, HSPB3, LY6D, KIZ, CARD18, STPG3, SEMA5A, HACD4, CLDND2, IRAG2, ACOX2, ARMH4, DKK3, PLAAT2, IFITM10, BORCS7, CYB5A, MOCS3, ADH7, CCDC160, BDNF, WNT10A, DCN, ANKDD1B, VNN2, SPAG17, HIF3A, DNAI3, S100A12, FHL1, ALDH1A1, NME5, PHEX, CCDC60, GPX2, UVSSA, POMC, NDN, PFDN6, MAF, ETV2, NTRK2, SERPINB11, GSTM4, DOCK8, RPS29, RAET1E, CYP4B1, PKIA, PLA2G10, BLCAP, CRABP2, SPTBN5, SPINK5, NOSTRIN, KRT32

Column: 41467_2022_28569_MOESM5_ESM.xlsx-3D_Organoids-Unnamed_9
Caption: hCEcto and hCEcto E6E7 cells were infected with C. trachomatis for 48 h in **2**  Supplementary Data 2
Genes (77): AHNAK2, KLK7, TMEM40, KRT6B, ADGRE2, LIF, CAPN14, PLXNA3, PPBP, CFAP251, TGFB1, TREM1, CCNA1, PRSS2, KLK12, KLF12, SLC6A14, PMEPA1, CXCL8, SERPINB2, HTR7, STEAP4, CD59, MMP1, METRNL, SEC14L2, LTBP1, FAM222B, KCTD11, CEACAM1, SPRR1B, MYEOV, VAV1, CES1, TENM2, EPS8L1, CDA, TMEM238L, XDH, RFTN1, CCN1, CCNDBP1, SPRR1A, PDE4B, A2ML1, IFNE, MRGPRX3, LCE1C, LIPH, SGPP2, PRSS3, GJB4, KLK5, PPP2R2C, FAM110C, SHC1, SPNS2, KRT14, CDKN1A, F3, PTHLH, PLEKHG5, CRCT1, RNF222, TFPI2, DHRS9, ANGPTL4, PPP4R4, ALDH1A3, INHBA, STK10, UBD, MISP, GPRC5A, CLEC12B, MGLL, LMO7
